Source: Rummagene, which extracts columns of genes from supplementary tables. Genes are given as human symbols even where the study used another organism, and not in the table's order.

Genes (662): CPNE7, SPHKAP, H3C2, PLCH2, ATP2A2, HLA-F, H4C1, CATSPER2, DDAH2, IK, H4C8, RPS27, PRRT1, GSX2, H4C2, VARS2, GATAD2A, LY6H, SFMBT1, IREB2, HECW2, SLC32A1, NRIP1, CREB3L4, TYW5, ZSCAN29, ZNF365, CSMD1, SNX8, OR2H1, SERINC4, RBMS3, EFNA5, FANCI, ABCC8, ABT1, H1-6, TRAPPC3, STAG1, H2BC17, H2AC4, HIRIP3, YPEL3, IER3, KCNG2, PCCB, AGER, OR2J2, DPYD, ZSWIM6, ALDOA, GATAD2B, MSH5, SLCO6A1, MAD1L1, DDX39B, SRPK2, FIMP1, SNAP91, CYP2D6, GALNT10, ASPHD1, H2BC5, ZBED4, FANCL, RAB13, B3GAT1, BAG5, PSORS1C1, PCLO, TGM7, CXXC5, CACNA1C, THRB, DLX1, APOM, LRRC37A, MED19, HSPD1, PPTC7, NDFIP2, LY6G6F, THOC7, PLPP5, MAN2A1, ZNF408, PPP1CC, CLIC1, ALG12, SPATS2L, LACC1, TUBB, MOB4, ANKRD44, MRPS30, OR2B2, WNT3, RFTN2, NELFE, OGFOD2, CLSPN, CTNND1, CKAP5, UBD, ZNF322, ZBTB12, EIF2AK2, B9D1, AIF1, TRIM8, FOXN2, VWA7, CHMP1A, H2BC11, AKT3, CPEB1, TSNARE1, IFT81, MUSTN1, HLA-A, H3C10, ZDHHC2, SETD6, NOSIP, ZFP57, GPSM3, BNIP3L, BTBD18, ITIH1, BTN2A1, PLCL2, DOC2A, FHIT, NSF, SFTA2, SPOCK3, H1-2, PCDHAC1, PTPRF, FURIN, ITIH3, GPN3, TRIM39, PITPNM2, WDR82, PPIP5K1, DENND4B, PLA2G15, IGSF9B, GIGYF2, SNX19, NAGA, TBC1D5, CA8, PRICKLE2, HLA-DQA1, RERE, ZNF852, CLCN3, VPS45, EHMT2, H4C12, SREBF2, SDK1, ELOVL1, EEF1A2, HEATR5B, ZNF664, PRKG1, PCGF3, TNF, TCF20, CYP17A1, POU5F1, MMP16, PPP2R3A, DPEP1, SLC39A1, GSDME, XRCC3, SF3B1, SEC61A1, HYKK, BANK1, BRD2, LSM2, OR2J3, MRM2, ZNF281, NEU1, CREB3L1, MAPK7, MSANTD2, MAS1L, KLC1, NDUFA2, RBFA, TMEM219, CILP2, AGO3, STH, TUBGCP4, PDIA3, NSD3, CUL9, ANAPC7, LPAR2, CKMT1A, SLC17A4, NRAS, HSPE1, PCDHA10, GALNT2, DGKZ, ZBTB9, THAP3, MTRFR, H2AC6, NGEF, H4C13, MFAP1, MAPK3, UCN, KLHL20, SLC17A1, H2BC3, SCAND3, MPIG6B, ZDHHC5, SLC17A2, MAN2A2, ATG2A, CSNK2B, AGPAT1, TGM5, PLCL1, PTGIS, NEGR1, SELENOH, TP53BP1, DAXX, PCDHA11, MUC22, ANKRD63, ZCCHC7, ANKS1B, HARBI1, SCAF1, ZNF536, TLR9, PPP1R16B, ARL3, ADGRV1, DNAJC11, FOLH1, DDR1, C6orf47, H4C9, CLIP1, C12orf76, CALN1, HYPK, PCNX3, STAB1, ARHGAP44, BTN3A2, PCDHA2, VARS1, SYNGAP1, RBFOX1, SPCS1, CCNB2, RGL2, OR14J1, STIMATE-MUSTN1, MARS2, KIFC1, PCDHA1, PRRC2A, GLYCTK, ZMAT2, RWDD2A, RTN1, SATB2, HARS1, MICB, BCL11B, H4C11, BRINP2, PPP4C, H1-1, PCDHA7, SKIC2, NRGN, DND1, HLA-C, ERBB4, RAD9B, NUDT1, PRKD1, DRD2, OR12D3, PCDHA8, H3C1, CRELD2, PCDHA4, ATP6V1G2, TCTN1, BTN1A1, HLA-DRA, CNOT7, NDUFA13, PCDH7, SAPCD1, H2BC13, NPAS3, TTC14, RNF5, CARMIL1, PRRG2, ZSCAN2, TRANK1, FAM222A, NRBP2, HSPA1L, MPHOSPH9, H4C3, MAPT, ARL17B, H2AC16, ZEB2, SMG6, BAK1, TRIM9, CUTA, FANCA, DLX2, H3C3, GTF2H4, SERF2, DCC, CRHR1, H2BC15, RPP21, PCDHA5, RNF38, HCN1, CNTN4, FOXP1, BTN2A2, CENPL, PBX4, EXOC4, SLC45A1, ZSCAN16, TCF4, CDC20, PLCB2, CACNB2, C2, LETM2, NDUFA6, FLOT1, STIMATE, OR2W1, PBX2, HSPA1B, SFXN5, KCNB1, EMB, VPS29, NKAPL, ELL3, UQCC5, SPATA2L, MCRS1, HLA-DRB1, C6orf15, TRIM31, CDK5R1, SLC16A10, PCBP2, ESAM, PPDPF, SLC17A3, MUCL3, DGKI, MED8, SPPL2C, NCR3, PHETA2, ZKSCAN3, ZSCAN31, LRRC4, CFB, FAM120A, H2AC13, GLT8D1, EGFL8, HSPA1A, ZNF184, H2AC17, MAP9, TSBP1, CHRM4, CDSN, SEPTIN3, OR2H2, SP7, AGBL5, HSPE1-MOB4, C4A, MFAP4, DDHD2, PRR12, YJEFN3, WDR73, H2AC14, MAP7D1, ALPK3, ZNF276, ABCB9, RGS6, ZNF804A, C2orf69, IQANK1, SZT2, MOG, APH1A, STRC, MACROD1, SLC44A4, EPHA5, IRF3, NAB2, ALMS1, VSIG2, BACH2, YPEL4, SEC11A, CNOT1, TRIM26, NAA11, ARFGAP2, H2AC15, WHR1, TLCD3B, PSORS1C2, TMX2, DPP4, PAK6, HLA-DQB1, ZNF311, HFE, MAP1A, TMCO6, H2AC12, PCDHA3, TMED4, YWHAE, ATXN7, DNAJC19, C1orf216, ZKSCAN8, SORCS3, H1-4, ITIH4, CHRNA5, EYS, FXR1, COQ10B, WBP2NL, CYRIB, PPP1R13B, CLU, ARPC3, NEK4, OPRD1, ZNF592, VPS9D1, GMIP, PRMT1, KCTD13, H3C12, F2, LRP1, CA14, CDK2AP1, ZNF491, ATAT1, TBC1D15, ATF6B, ITPR3, TNXB, LRP4, KIAA1549, SMDT1, TKT, NRM, VRK2, BBX, KDM4A, KLHL21, AMBRA1, HVCN1, PDE4B, WDR55, PBRM1, ENOX1, ZNF407, KCNJ13, MAPDA, CENPM, TRIM27, ZSCAN9, RANGAP1, PCDHA9, LY6G6C, C3orf49, AGO1, FAM216A, SLC66A2, ACTR5, GLB1L2, OPCML, INO80E, ATG13, SDCCAG8, IMMP2L, BORCS7, BTN3A3, CACNA1I, MSRA, TCF19, H2BC14, GPANK1, NOTCH4, NMB, MAU2, POM121L2, PLK2, KANSL1, PPP2R5B, HLA-DQA2, ARL6IP4, H2AC11, BTN3A1, CCDC92, FKBPL, AS3MT, HMGN4, RRAS, FGFR1, GRM3, BOLL, HLA-DMA, JTB, KCNN3, ANKRD45, ZFYVE21, NT5DC2, NGF, NCAN, ZSCAN26, SMIM45, SRF, STAT6, LST1, H1-5, ANK3, PPM1M, TBX6, SPATA33, BCL2L12, GRIN2A, ARHGAP1, PCDHA6, LY6G5B, ZSCAN12, MFAP3, LTA, HSPA9, ZNF35, HARS2, AGO4, HLA-B, SLCO4C1, MIGA2, PCDHA13, TRPV4, GOLGA6L4, PGBD1, REEP2, ZNF391, BAG6, IP6K3, SOX5, TRIM38, CLP1, SUGP1, CHRNB4, LY6G5C, PLEKHO1, FAM178B, LPCAT4, AP3B2, RILPL2, TWF2, RCOR2, PRSS16, ADAM22, C6orf136, SLC39A8, SGCD, GDPD3, ETF1, TAPBP, NXPH4, TSSK6, KCNS1, ST3GAL3, FES, GNL3, PDE4D, CCHCR1, H3C8, TRIM39-RPP21, SEMA3G, DNAJB7, CNNM2, H2BC12, TRMT61A, HAPLN4, H3C4, TAOK2, PPT2, PHF1, MDK, PCDHA12, TM6SF2, ADGRB3, MPL, KMT5A, SNORC, HYI, RBM26, PSMD6, NSUN6, ZNF165, NT5C2, H3C11, GPM6A, CHRNA3, ZKSCAN4, TTC7B, ZSCAN23, ABCB1, ALAS1, TRPC4, COA8, TTC12, PRKD3
Column: elife-70779-supp1.xlsx-supplementary_file_1c-supplementary_file_1c_The_PubMed_search_hits_of_the_potential_susceptibility_genes_of_schizophrenia_identified_by_MAGMA_and_eDESE_dist

Genes (206): ZFP57, CYP17A1, PPIP5K1, POU5F1, H2BC14, LSM2, SEC11A, COA8, FANCL, H4C13, PPDPF, PCDHA10, HLA-DQA1, FOXN2, PDE4D, RWDD2A, PPP2R3A, PTPRF, NAA11, BCL11B, PCDHA13, SEPTIN3, NELFE, PRR12, ZBTB12, H1-5, AGO4, ZNF276, ATAT1, HYPK, H2AC13, BTN1A1, LACC1, IP6K3, ZNF664, FAM120A, CENPL, LY6G5B, ADGRB3, H2BC11, MAP1A, PSORS1C1, PRRC2A, PCDHA5, H3C11, CNOT1, VWA7, RERE, BRINP2, IMMP2L, SUGP1, ATF6B, MAU2, ITIH4, H1-1, UQCC5, MAPK3, H2BC5, SLC39A1, MDK, GPN3, AGO1, GPM6A, PRRT1, MMP16, FOLH1, CTNND1, SLC17A1, PLCH2, TWF2, FAM216A, GRIN2A, H1-6, ZSCAN2, H1-2, H2AC4, H3C2, H3C3, PLA2G15, H3C8, SKIC2, PLPP5, IFT81, H2AC14, H2BC3, ATXN7, MSANTD2, TTC7B, KIFC1, PCDHA11, KANSL1, SLC32A1, FAM222A, SMDT1, BAG6, OR2B2, ZKSCAN8, ARL17B, HYKK, PSORS1C2, TNF, SFTA2, H4C9, TRIM8, MAN2A1, ATG13, LPAR2, SLC44A4, H2AC11, NUDT1, BAK1, AGO3, DDHD2, H2BC13, CCHCR1, LY6G6C, H4C3, PDE4B, GPANK1, H4C8, RFTN2, GPSM3, HLA-DQB1, ARFGAP2, H2AC17, TRIM26, HMGN4, HLA-DQA2, HARS1, MRPS30, NCR3, EFNA5, H1-4, ZSCAN29, FANCI, H3C1, INO80E, HSPD1, LTA, PCDHA6, TMX2, RGL2, H4C12, SAPCD1, CA8, HLA-DRA, PRKD3, PCDHA7, NT5C2, WDR82, TRMT61A, HARS2, ZNF592, PRMT1, RBM26, CRHR1, EXOC4, H4C1, LY6G5C, RBFA, EIF2AK2, CLIP1, TRIM38, REEP2, PRKD1, CENPM, H2BC17, SMG6, H2AC16, SPATA2L, H4C11, CNNM2, H3C12, H2BC15, DENND4B, HCN1, HARBI1, H3C10, H4C2, NGF, SLC45A1, ZSCAN26, NCAN, H2BC12, SNORC, KLC1, H2AC15, HSPA9, PLCL2, SPATA33, STRC, ZSCAN9, ZEB2, MAPK7, PDIA3, BRD2, VPS9D1, VARS2, RPP21, TRIM39, H2AC6, OR14J1, ZNF804A, NKAPL, TYW5, H3C4
Column: elife-70779-supp1.xlsx-supplementary_file_1c-Unnamed_1

Genes (148): MICB, FOXN2, MAPK3, B9D1, CNNM2, UQCC5, ZKSCAN8, SDCCAG8, SF3B1, OGFOD2, PLCL2, TWF2, CUL9, RRAS, MPL, NAT8, VSIG2, LETM2, PCDHA10, PRRT1, TAOK2, KLHL20, STIMATE, RFLNA, PPP1R13B, PHETA2, MPHOSPH9, BRD2, CEBPZ, KCNJ13, ZC3H7B, CCDC39, TRIM27, ELAC2, ZSCAN26, ZSCAN23, MYG1, BTN3A2, FAM120A, COQ10B, FURIN, XPNPEP3, TLR9, ARFGAP2, ZSCAN16, PCDHA1, VARS2, NKAPL, ANKRD45, BAG6, PMM1, GIGYF1, PTPA, CYP7B1, ACTR1B, PUF60, WDR55, PCDHA6, TP53BP1, MAMSTR, SMDT1, ACE, CYP21A2, KCNG2, PDIA3, HAPLN4, PACSIN3, YPEL3, NSD3, CSTPP1, CHADL, NEK4, MAP1A, ALMS1, CHRNA3, NDUFA13, PCDHA2, ALG12, CTNND1, BTN3A3, SLC60A2, LY6H, MSL2, KANSL1, TRAPPC3, NT5DC2, APOM, ABHD16A, HLA-DMA, SLCO4C1, ZNF823, TSSK6, L3MBTL2, C4A, GNL3, CCHCR1, GATAD2A, SACK1H, MUSTN1, CELSR3, MDK, ZNF35, PLPP5, KMT2E, CYP2D6, ZKSCAN4, FLOT1, DNAJC19, CYP17A1, SREBF2, LY6G6C, NOTCH4, H2BC15, ELOVL1, CILP2, NAGA, CHRNA5, PSORS1C1, SPPL2C, HARBI1, GSX2, CREB3L4, ARL6IP4, ZSCAN29, WBP2NL, ATG13, GLYCTK, PITPNM2, PBRM1, TM6SF2, DDAH2, GMIP, ZSCAN31, NDUFAF7, IP6K3, INO80E, CENPM, ABCB9, SLC9C2, SFMBT1, DNAJC11, PLCB2, THOC7, POU5F1, SNX19, ZSCAN2, MRM2, PCCB
Column: elife-70779-supp1.xlsx-supplementary_file_1f-supplementary_file_1f_The_potential_susceptibility_genes_of_schizophrenia_identified_by_S-PrediXcan

Genes (168): SPATS2L, SPIRE2, PCDHA3, VWA7, RING1, FOXN2, C4B, PCDHA2, YPEL3, THOC7, SFMBT1, ZNF391, GNL3, NDUFA13, PUF60, CCHCR1, CCDC122, MAPK3, CACNA1C, OGDH, RLBP1, SF3B1, SPPL2C, ANKRD63, TCTN1, ZNF165, DDHD2, CHMP1A, PAK6, CEBPZ, HARS2, ARL6IP4, PCDHA1, IP6K3, ZKSCAN4, IREB2, RFLNA, AGER, ZSCAN9, RBM26, ARL3, CHRNA2, TRIM38, ANKRD44, ESRP2, AS3MT, C5orf63, ZBED4, INO80E, TCF19, HLA-C, NEK4, DNAH7, TRAPPC3, CYP21A2, RPTOR, KLHL20, ZC3H7B, COQ10B, FLOT1, RNF112, MAP1A, ZNF184, NDUFAF7, HAPLN4, ZNF823, BRD2, CNNM2, DDAH2, TM6SF2, NMB, MAPT, DRD2, SEPTIN3, WDR55, SUGP1, LY6H, VPS45, CPEB1, MICB, OGFOD2, EMILIN1, ACTR1B, ZNF35, SACK1H, PLCL1, TYW5, NAGA, RUNDC3B, KMT5A, DNAJC19, LPCAT4, IRF3, FAM221A, PBRM1, ZSCAN16, CEBPZOS, CHADL, FEZF1, MRM2, PPP1R13B, RNF5, SLC39A1, CILP2, SELENOH, DNAJC11, BTN2A1, ZSCAN23, BUB1B, CYP7B1, ZKSCAN3, ZKSCAN8, GMIP, ATG13, BTBD18, DOC2A, ARFGAP2, SLC60A2, TUBGCP4, CSDC2, ACE, TXNL4A, HLA-DMA, MPL, PITPNM2, KCNB1, LETM2, CRHR1, TSSK6, MAU2, PRRT1, NOTCH4, EIF3B, KCTD13, B9D1, BTN3A2, ACTR5, HSPE1, MED8, TRIM26, CUL9, LRRC37A, ZSCAN26, SLC27A3, PLEKHM1, C4A, PGBD1, YJEFN3, HLA-DMB, EEF1A2, H4C8, ITIH3, ABT1, VPS29, HSPA1A, PPDPF, SCRIB, UQCC5, PLPP5, NT5DC2, NFKBIL1, TNFRSF13C, CENPM, PRSS16, CLIC1, GALNT2, GLYCTK, PTPA
Column: elife-70779-supp1.xlsx-supplementary_file_1f-Unnamed_1

Genes (174): BAG6, LPCAT4, ITIH3, CLIC1, NAT8, SCRIB, FLOT1, CCHCR1, ZSCAN31, IREB2, MPHOSPH9, MED8, EIF5, RFXANK, ARFGAP2, DDAH2, PPP4C, KCNJ13, ZBTB12, NOTCH4, ZKSCAN3, OGFOD2, COG8, TRAPPC3, CRHR1, KLHL20, PSORS1C1, LY6H, PACSIN3, SCAF1, CCP110, HSPE1, CCDC122, H4C8, NTN5, XPNPEP3, PRSS16, CUL9, RNF5, SUGP1, ZSCAN12, UQCC5, RNASEH2C, FOXN2, MPIG6B, ZNF184, CENPM, CEBPZ, ASPHD1, THOC7, PCDHA1, TRIM26, NSD3, APH1A, CREB3L4, ZNF823, NDUFAF7, ZSCAN26, AGPAT1, HLA-DMB, PCCB, ABCB9, FES, VPS29, ZC3H7B, BTN3A3, ZNF35, RFLNA, NEK4, RLBP1, ALG12, IP6K3, CACNA1D, SPCS1, MAP3K11, ZNF664, GFI1, DNAJC11, FAM120A, ATG13, GATAD2B, PLCL2, ZKSCAN4, SEZ6L2, STH, ALMS1, LETM2, HAPLN4, CNNM2, MPL, FUT9, DNAJC19, TM6SF2, KCTD13, UBLCP1, NT5C2, FAM114A2, ARL6IP4, SPIRE2, APOM, POU5F1, WBP2NL, TNFRSF13C, EDEM3, MAP1A, SAPCD1, GLYCTK, MAU2, TSSK6, RBFA, ELAC2, PITPNM2, CCDC92, CILP2, SLC25A17, MMP16, PUF60, C4A, TAOK2, SPPL2C, ANKRD45, BTN3A2, DNPH1, VPS37A, GSX2, CYP21A2, PLPP5, PHETA2, VPS45, GNL3, SLC9C2, PCDHA5, SNX19, MAPK3, STIMATE, ZNF391, PPP2R3A, GMIP, CTNND1, NMB, OGDH, MUSTN1, ZDHHC5, ZSCAN9, NDUFA2, MSH5, NDUFA13, C1orf216, IQANK1, BTNL2, GATAD2A, YWHAB, VARS2, XRCC3, ZSCAN2, YPEL3, AS3MT, PBRM1, PPP2R5B, ZKSCAN8, INO80E, WDR73, HLA-DMA, CYP7B1, GIGYF1, CPEB1, FUT2, ACE, NAGA, ZSCAN23, BRD2, MRM2, HLA-C, RPTOR
Column: elife-70779-supp1.xlsx-supplementary_file_1f-Unnamed_2

Genes (157): KCNG2, PPP1R13B, INO80E, CCHCR1, TRIM38, FUT9, SLC9C2, RFLNA, SCRIB, PHETA2, ZKSCAN3, MICB, GFI1, THOC7, VSIG2, ZNF823, MUC21, HARBI1, TAOK2, NOTCH4, YPEL3, ACTR1B, TGM5, GATAD2A, VWA7, GSDME, TCTN1, ZSCAN9, PRR12, PSORS1C1, ZSCAN31, MED19, CUL9, TRAPPC3, PCDHA2, TRIM26, NDUFA13, TNFRSF13C, ANKRD45, BATF2, MAP7D1, HLA-C, PLCL2, PRRT1, DPYD, KMT5A, BRD2, ZNF35, PMM1, CRELD2, CNNM2, HLA-DMA, CILP2, DDAH2, H2BC5, C4A, ARFGAP2, BTN3A2, MDK, ZSCAN23, CYP7B1, ZNF165, GNL3, CACNA1D, STAG1, ALMS1, STIMATE, MPL, DARS2, ITIH3, FURIN, PPP1R16B, XRCC3, KLHL20, ZSCAN26, CREB3L4, EEFSEC, SLC60A2, ACE, ZNF391, DOC2A, RPTOR, FCGRT, PPP2R5B, NDUFA2, ATG13, IP6K3, TKT, MMP16, CRHR1, MYO18A, LY6H, VPS29, WDR73, COA8, PDIA3, FAM120A, ZC3H7B, MAMSTR, RNF5, ZNF281, MAP1A, H2BC15, SNX19, SLC39A1, COQ10B, CPEB1, ZNF184, ZBTB12, ZSCAN16, GLYCTK, NT5C2, ASPHD1, KCTD13, SACK1H, HLA-DMB, MRM2, LPAR2, PTPA, NDUFAF7, MAP3K11, ZFP57, SREBF2, PCDHA10, ZKSCAN8, TSSK6, ABCB9, KCNJ13, NSD3, NAGA, EMB, LETM2, MYG1, ST3GAL3, ZSCAN12, NUP88, B9D1, TBC1D15, HAPLN4, NOSIP, FLOT1, ELOVL1, CXXC5, YJEFN3, APOM, PLPP5, PCCB, MAPK3, RERE, SNAP91, NEK4, H4C8, CYP17A1, ZKSCAN4, DNAJC19, DNAJC11, MPHOSPH9
Column: elife-70779-supp1.xlsx-supplementary_file_1f-Unnamed_3

Genes (155): PCNX3, ZKSCAN8, MAP3K11, PRORP, ZBED4, SLC60A2, PDIA3, NAA16, PHETA2, PRRC2A, RFLNA, HYKK, GPN3, SPATA2L, PBRM1, LPAR2, MPL, ZSCAN9, MED8, C4A, ABCB9, MPHOSPH9, MAPK3, LRRC37A, ZNF184, ZDHHC5, PPP1R13B, LETM2, OGFOD2, PPP1R18, PGBD1, IREB2, CYP17A1, FOXN2, PCDHA2, MAP1A, FURIN, C5orf63, AGPAT1, MAIP1, ZNF823, ZSCAN16, WBP2NL, YPEL3, TM6SF2, ZNF664, MAP7D1, AS3MT, TRIM38, RCBTB1, ARFGAP2, KLC1, VPS45, NOTCH4, NDUFAF7, TTC14, CEBPZ, SDCCAG8, TBX6, GLT8D1, ACE, FUT9, TMED4, ST3GAL3, PUF60, ARL3, ZNF197, PLPP5, APOM, COL11A2, BTN3A2, KCTD13, COQ10B, HARBI1, UQCC5, XRCC3, MRM2, GFI1, PMM1, AGER, MAU2, KLHL20, TKT, TBC1D15, ALMS1, XPNPEP3, HLA-DMA, PITPNM2, CYP7B1, WDR82, MYG1, B9D1, ZSCAN31, SF3B1, CUL9, ZSCAN23, PSORS1C1, TRIM26, NSD3, CREB3L4, APH1A, PCDHA5, GSX2, CHRNA5, PLCH2, CRELD2, MYO18A, ELAC2, STIMATE, H2BC17, ZKSCAN4, H1-5, DNAJC11, ABHD16A, RNF5, ITIH3, SNX19, CSTPP1, SMDT1, SELENOH, TYW5, GSDME, CCDC92, CENPM, H2BC15, INO80E, NAGA, ZKSCAN3, LY6H, NDUFA2, NEK4, CILP2, GNL3, ZSCAN2, MUSTN1, FAM114A2, LACC1, MSH5, ITIH1, BAG6, PCDHA1, TSSK6, CRHR1, DDAH2, ZNF35, GMIP, C1orf216, VPS29, DDX56, ASPHD1, MDK, VSIG2, DNAJC19, MICB, ARL6IP4
Column: elife-70779-supp1.xlsx-supplementary_file_1f-Unnamed_4

Genes (131): KLC1, AMZ1, FTCDNL1, CENPM, RNF122, RCOR2, CYP2D6, TNFRSF13C, MED18, COL9A1, PCGF6, ARL17A, WBP2NL, ALMS1, KLHL3, CEP83, ACTR1A, BTN3A1, LRRTM2, CFAP43, GALNT15, KCNB1, RGS6, LRRN3, TFR2, KCTD21, DGKZ, TKT, DNAJC4, CKMT1A, UQCR10, NMUR2, TCHP, HDAC10, SP7, MEI1, ABT1, MARS2, DBNDD1, CGA, KCTD10, CRIP3, CA9, PTK2B, SACK1H, PHETA2, VPS45, SH3GL3, ERI3, ZSCAN31, NAGA, PTK6, PRR22, PCCB, ZSCAN9, ITIH4, PEX13, NAT8, PRR12, SERPINC1, ACTC1, WNT2B, RAB27B, ACSBG1, SPIRE2, MALRD1, APLNR, OGFOD3, ZNF322, DHPS, LRRC37A2, SNORC, CHRNA5, BORCS8, PEX5L, DOLPP1, AGT, SNX32, SIKE1, LY6H, CNOT1, CTDP1, PURB, ERAL1, MAD1L1, TMEM9, KCNIP2, NAPSA, POLR3H, PPP1CB, BFAR, MUSTN1, MAFK, CRABP1, CS, NDUFAF7, ADO, ERCC8, CA8, IFT57, SVOP, CCN6, SCGN, PCDH20, AGK, CBX6, GPLD1, PARD3, VSIG2, C12orf76, CTNNBL1, THOC7, BTN3A2, ELOVL7, KIF3C, ARFGEF2, RNF40, APLP2, THYN1, SSH1, MFAP3L, TMEM243, BRINP1, PTP4A3, FES, ATP1A4, CSTPP1, SLC12A6, ACE, PPM1M, INO80E
Column: elife-70779-supp1.xlsx-supplementary_file_1g-supplementary_file_1g_The_potential_susceptibility_genes_of_schizophrenia_identified_by_eDESE_gene

Genes (147): GALNT2, MAMDC2, INAVA, PBRM1, TMEM125, SPPL2C, PARD6G, CHST1, ARHGAP44, NTM, BTN3A3, APAF1, MLANA, RASA3, TEK, FMNL1, FAM222A, ZNF644, IGSF9B, CPT1C, MMP16, LTAP1, DCAF4, EFCAB5, PACSIN3, NDST3, PTGES3, TYW5, ZBTB39, FAHD2B, RAB27B, STK31, AMT, SATB1, ACE, SOX2, COXFA4L2, TRPS1, PPP3CA, SEMA6C, ITIH3, ZNF804A, SF3B1, SMIM45, POLR3H, KRT5, GLB1L3, ZSCAN9, FKBP1C, ITIH4, MEA1, CCDC175, CPT1B, NT5DC2, NDUFA6, SEPHS2, PCCB, STARD9, LRRN3, PHETA2, DNAH10, SRPK2, TUBB3, SACK1H, CHRNA3, VGLL2, FPGT, ACTR5, PGBD4, SNX19, SERP2, CPEB1, ZNF391, DAND5, CACNA1C, CACNB2, THOC7, FKBP2, LRP4, NMB, CHEK1, ITGB2, ALPK3, ZSCAN31, BDH2, RNF112, ZSCAN26, ZFP69, SOS2, RUNDC3B, SCG3, GNL3, ANKRD13A, SLC6A9, PLEKHM3, ITGB1, CENPM, IFT57, SNORC, IFT22, NAGA, RABGAP1L, RORB, PTPA, ARL3, ABCC8, NMUR2, SRSF4, SMDT1, YPEL3, KIF21A, NUP210L, SV2B, CHRNA2, ACTR1A, CUX2, SNX32, PRSS16, BCAS2, BTN3A2, DPYD, ELOVL3, LY6H, MAPK8IP1, REEP2, DPYSL5, DRD2, ELFN1, TAT, PLPPR5, CKB, GPR153, FANCL, MRM2, CKMT1B, BTBD18, ARL17A, CCM2, ZSCAN23, FKBP6, POLG, SIAE, MEF2C, CERS1, BICDL1, BTN3A1, EMC2
Column: elife-70779-supp1.xlsx-supplementary_file_1g-Unnamed_1

Genes (131): GPR27, DCP1A, PARP3, SYCE3, ABCB1, MAPK3, AKT3, CYP46A1, ELFN1, DUSP16, CALN1, LY6H, PDE10A, C2CD4A, L3HYPDH, CIB1, NMUR2, B3GAT1, MRPL14, PCDH7, SNX19, ACAN, PHETA2, ZSCAN9, DNAJC19, EIF2AK2, ZNF800, ANKRD45, VPS26B, TRIM38, SNORC, BRINP2, GALNT10, PCDHB7, CACNA1S, GNL3, TRPS1, RWDD2A, ABCC8, TUBB3, ABT1, IFT57, CSDC2, PPP1R21, WDR83, ARMH3, SOX18, SLC25A12, F2, ALG8, ZNF774, WDR7, CFAP97D2, STK35, CACNA1I, SGO2, ARHGAP40, TSFM, PROB1, DPYSL5, TOP3A, NSF, SLC9B2, ELOVL7, CPT1C, PLCL2, CPEB1, C12orf76, SRR, PCCB, CTSW, ACRV1, CATSPERZ, LRIF1, OPRD1, GRAP, C8orf48, TMPRSS5, ZMYND10, SACK1H, RNF122, ANO10, FAM180B, ZNF93, TTC12, CEP83, KCNJ3, PGBD4, MARS2, YJEFN3, CYP2D6, NKAPL, TMOD2, IFNW1, PHF5A, IREB2, NTM, SMYD5, ZNF732, TOX, FTCDNL1, FGD3, INAFM2, CANX, EP300, CUX2, RAB27B, ZFP69, SPRYD3, TEN1, MLXIP, NSRP1, SV2A, LYSMD3, CIB2, RPL29, CKMT1B, CLCN3, RGS6, NAGA, PSD, MEI1, PCDHGB2, BTN3A2, ELAC2, STK31, VSIG2, FYN, ZSCAN23, SNX30, TMEM40
Column: elife-70779-supp1.xlsx-supplementary_file_1g-Unnamed_2

Genes (111): IGIP, STK11, LRRIQ3, LY6H, RAB27B, TYW5, TMPRSS5, SNORC, ST13, GALNT15, SVOP, TDRD9, HVCN1, CHRM4, CALHM1, HS3ST5, GPIHBP1, PPM1M, NTSR1, TUBB3, ANKRD36B, SMIM45, CCDC62, NMUR2, KMT5A, DPYSL5, PTK7, ZNF627, ABCC8, ZSCAN31, KHDC3L, NCF2, KCTD13, SRR, CEBPZOS, L3HYPDH, PTCH2, RCCD1, TTC12, CENPM, LDHC, CXXC5, DTX3, OGA, NCAN, DGKI, DNAJC19, IFT74, FGD6, NUP210L, CATSPERE, MAMSTR, FOXN2, SFXN5, DBNDD2, CYP2D6, ASPHD1, GOLGA6L4, ACO2, CNTF, LPAR2, BTN3A2, PPP1R16B, ZNF391, CFAP184, SYCE3, MMP16, SORCS3, MARK3, KIF21B, ZNF684, ELAPOR2, TMEM192, EP300, CA8, B3GAT1, RFTN2, ADIPOR2, CHRM3, YBEY, ZFAND2A, ZNF322, SATB1, GOLGA8B, UGGT2, STN1, KLF6, WDR17, HMGN4, TMOD2, MALRD1, PRICKLE2, EPO, NAGA, HAVCR1, CTSK, ARL17A, RPS17, NDFIP2, MTIF2, G2E3, ITIH4, MRM2, SPTSSB, PAH, TRIM50, HCN1, SIAE, GSDME, AP4B1, SLC9C2
Column: elife-70779-supp1.xlsx-supplementary_file_1g-Unnamed_3

Genes (104): PPM1M, RNF146, NMT1, CACNA1C, NAGA, GPIHBP1, SNAP91, ERBB4, GNL3, ACTR5, BAD, ZNF277, PRIM1, RASGRF1, NHLH2, PBK, BTN3A1, IQCE, ACY1, ZNF365, SKI, RBM7, TTC14, HVCN1, PCDHA13, UFSP1, PLPPR2, GSDME, LRGUK, KCNIP2, ZNF774, CPT1C, BTN3A2, MRPL22, LIMA1, VSIG2, DTX3, ABCC8, CENPE, TDRD9, ZNF184, SACK1D, F2, FRAS1, SYNPR, PREB, IMPDH1, ARTN, ZSCAN9, ABCB4, PRSS56, ZBTB16, UNC119B, TMPRSS5, PLA2G12A, AIG1, PEX39, CACNA1S, GTF3C3, MAD1L1, ZER1, PPP1R16B, SLC9C2, ZNF443, CACNB2, MRTFA, NDUFAF2, CCDC92, ZKSCAN8, DPYD, ACTR1A, FOXK1, VPS33A, ZBTB18, ATP2A2, ROBO3, PMFBP1, PRR13, NIF3L1, MSTO1, POU4F1, TCF20, SMIM45, SIRPD, FTCDNL1, CHD5, SFMBT1, SNX19, ZSCAN23, PMVK, SPAG16, TMEM59L, KTN1, TMCC2, FUT9, OPCML, SPIRE2, FAM13B, SFXN5, GFAP, XPNPEP3, TGFBR2, FOXJ1, TIMM10
Column: elife-70779-supp1.xlsx-supplementary_file_1g-Unnamed_4

Genes (196): SLX1B, PRPF8, SCRT2, SDCCAG8, KCNIP2, GMNN, RFTN2, TGM2, PRC1, KHK, RERE, NT5DC2, SVOP, VRK2, MORF4L1, TBC1D5, SLC44A3, NMUR2, ERI3, CENPM, DPYD, ARFGAP2, SFXN5, MRM2, SATB1, PHETA2, SLCO3A1, FKBP8, FTCDNL1, HCN1, KCNH3, CHRM3, DCTN2, NSUN2, SNORC, RGS19, NAV1, ROBO3, GLYCTK, B9D1, GALNS, UQCC6, SIKE1, ZNF823, ASAH1, TWF2, PLEC, CA8, SLC12A6, RHBDD3, GRM3, MAP7D1, PER3, CHLSN, SH3GL3, YJEFN3, HVCN1, ARHGAP44, BTN2A2, CPT1B, MTRFR, NDUFS3, GALNT15, BANK1, PCDH20, ZFYVE21, EIF3E, ST3GAL3, CRIP3, CRBN, CYP2D6, MESP2, ATF1, KIF5A, FGA, SEC16B, SLC37A3, DHPS, NTM, ZFP41, SNX32, RGS6, DOC2A, KCNN3, BRINP1, AMZ1, FES, SRSF4, NDUFA6, PAN2, SLC2A13, TSC22D1, ITIH4, JKAMP, BCL11A, KCNB1, CCN6, ACTR1B, KCTD18, SERPINC1, NPIPB12, KNSTRN, CHCHD3, BRAF, APLNR, QTMAN, METTL21A, ELOVL3, ZNF197, PPP1R16A, TXNL1, VSTM2L, MFAP3L, WNT2B, SNX7, CYP46A1, NUDT8, CIP2A, PRMT7, SCTR, LRRN3, KIAA0319, VWA5A, TNFRSF13C, SLC12A9, RUSC2, MVK, CYP2D7, INO80E, B3GAT1, CDK2AP1, ZFTRAF1, C3orf62, SNRNP70, TRIM38, MDK, INTS1, CATSPERE, CRABP1, FAM221A, HECW2, AGT, CUL3, PLIN5, TPBG, LLGL2, ZNF184, SLC9B2, PPP1CC, NEK4, CHST12, PCDHA8, BTN3A3, NAA40, TCF4, MEI1, GLT8D1, TRMT2A, ABCC8, MAIP1, PLEKHF1, SCGN, ZDHHC12, ERCC8, CSRP1, CSDC2, WBP1L, SPCS1, CIMIP2B, HTR3B, VPS29, SEC14L6, TCHP, SYBU, PCCB, PRKACB, FBXO11, WDR73, CFAP97D2, PRKD3, NAGA, ASPDH, SLC12A5, ZNF365, SPATA24, LY6K, NCAM1, MATN4, STRC, TSPO, KIAA1755, JAM3, LYSMD2, SLC35G2, BTN2A1, DHX35
Column: elife-70779-supp1.xlsx-supplementary_file_1h-supplementary_file_1h_The_potential_susceptibility_genes_of_schizophrenia_identified_by_eDESE_isoform

Genes (214): ZDHHC18, SDCCAG8, RAB21, CHD7, SOX2, TMEM125, NCAM1, IQANK1, RAB27B, TMEM175, KCNK4, FLAD1, TMEM9, NPTX1, SCRIB, CYP2D7, SNORC, PLEKHM3, SNX32, CHRNA2, ABCB9, CHST1, ZNF627, SMARCA4, DDX55, METTL15, S100A16, SLC2A13, ZNFX1, ABHD14A-ACY1, POP4, CKMT1B, TUBGCP6, WASF1, MAPK8IP1, RUNDC3B, BTN3A1, RCC1, CEP83, THOC7, FOXO3, SERP2, TEAD4, IGSF9B, FER1L5, ANAPC7, RBFOX1, CACNB2, SANBR, ZNF682, SPTBN1, DCAF4, DNTTIP1, BCAS2, BORCS7, NEURL1, NUDT1, RPL3, PPM1F, EMC2, LRRN3, ARHGAP44, CBX6, NDFIP2, SLC25A12, GIGYF2, FEZ1, DPYD, PTBP2, SPCS1, SBF1, CUX2, BDH2, MAMDC2, ZNF365, VPS26B, PCDHA1, MMP16, NT5DC2, CARD9, BTN3A3, ATG13, KRT4, ZNF592, CLU, GPD1, SETD3, FUZ, FBXL17, RASGRF1, NAGA, CACNA1C, MAPRE3, NDST3, PYCR2, PRPSAP2, PTPA, HDDC3, ZNF184, SMIM45, GNL3, RERE, ABCB1, ALDH7A1, HSPD1, SRP14, DBNDD1, GABRD, AMZ1, PHF21A, GRIA1, RARB, GNB1, TRPC4, STK31, ARL17A, ARPC3, DIS3L2, ZFAND2A, BBX, SOS2, ASPHD1, GALNT2, NPIPB11, NISCH, ADGRG1, KIAA1755, GDF1, MKRN1, SLC26A5, ERBB4, CAMKV, DNPH1, KIFC2, CACNA1D, BCL2L12, CALHM1, OPCML, CYB5R4, NIPAL1, DRAM2, DRD2, SPMIP3, SLC19A3, LRRC55, AKAP13, ALDH3B1, LPCAT4, REEP2, MARVELD3, INKA1, DTX3, CTNNA1, NTM, ZEB2, BOLA3, TNFRSF13C, LY6H, ZNF391, RORB, PARD6G, REXO1, CDHR3, CGAS, GLB1L3, LIG4, TCTN1, VPS45, USP8, MYO5C, PRSS16, EFCAB5, TKT, CERCAM, CCDC92, CEND1, TNNI3K, ZBTB39, DDHD2, FSCN3, TYW5, CRHR1, ZSCAN26, TPD52L2, ZNF774, PIH1D1, ZFYVE21, SLC35G2, ADSL, BTN1A1, PLPPR5, CISD2, PTGES3, BTN3A2, MITF, CYP2D6, ABCC8, SMDT1, PTPRS, MBD2, LRTM2, VMO1, FAM222A, FASTKD4, CCDC175, TMEM218, ATP5MK, RGS4, TAB1, TRPS1, ORC2, CCDC107, AP3B2, TMEM179
Column: elife-70779-supp1.xlsx-supplementary_file_1h-Unnamed_1

Genes (185): CYP46A1, UBR2, RBM6, IDH2, C5orf63, TTC12, B3GAT1, DLG1, DOC2A, ZBTB14, NGEF, FEZ1, CYP2D7, ELOVL7, TBC1D15, SEC11A, IPO13, MAIP1, TUBB3, ADAP1, FTCDNL1, DESI1, SGCD, CKMT1B, SCFD1, TMEM175, JRK, CUX2, SLC68A1, SLC12A5, CENPM, PPP1CC, LY6E, NMUR2, MANBA, REEP2, CISD2, GNL3, FMC1, SDCCAG8, ZNF322, RAB27B, PLCB2, MOB4, SUN1, NCAM1, SGO2, TSNARE1, C12orf43, DRAM2, GALNT17, TSFM, PDE10A, DHODH, TFR2, MSANTD2, ECM2, GBF1, CIZ1, DLX2, ELFN1, IMMP2L, MEI1, DYNLRB1, KLC1, TCF20, GNG2, BDH2, JAK1, MRM2, MAPK12, PMM1, PCCB, ARL2, NT5DC3, RFTN2, ZMAT5, BORCS7, FOXM1, ADRA1A, ADAM22, DENND4B, PTK6, TPH2, ZNF684, EIF2AK2, DNAJB13, ELAVL3, CAMSAP2, UNC13B, LRRN3, NKAPL, NUCB2, SYBU, LRRFIP2, WDSUB1, GDAP1L1, SIRPA, PTBP2, NDUFS3, CA11, TBC1D5, CDK11A, GIT1, ZSCAN16, RFT1, C12orf76, TMOD2, NDUFA6, SNX19, SH3GL3, PHETA2, VPS26B, QTMAN, COQ8A, BAP1, MAP4K1, ENDOG, KANSL1, ERCC8, PRSS51, CDKN2B, GOLGA6L4, B3GALNT1, CD47, SLC22A7, NEK4, TRPS1, IPO11, SKIC8, NABP2, GATAD2A, GDF1, AP1S3, ANKRD45, DDB2, UQCC6, PPFIA3, FAM221A, CLU, B9D1, RGS6, L3MBTL2, PCDH7, ELAC2, NAGA, MAPKAPK3, EEFSEC, EFCAB10, CACNA2D3, PTN, TIMM10, STIMATE, CRHR1, CCDC92, KMT5A, RIPOR2, TLN2, NEIL1, FXR1, WDR81, POLR3H, CACNB2, TOX, SLC39A8, DRC7, MC1R, PGBD4, POLI, BTN3A1, HNRNPA1, NTM, BRINP2, CACNA1A, GLB1L3, MAPT, SNX7, NDUFS5, GALNT10, GLDN, PCDHA8, STAMBP, RWDD2A, NEGR1, OTOF
Column: elife-70779-supp1.xlsx-supplementary_file_1h-Unnamed_2

Genes (194): RFXANK, ABHD12B, VPS45, TRNT1, PLPPR5, EPHA7, RASGRF1, TMEM175, TCTN1, FXR1, MLH1, CETN3, PSMD6, PPTC7, LINGO2, VRK3, TAF5L, ZEB2, FTCDNL1, IMMP2L, UCP2, KCNS3, MATR3, ELAPOR2, TRPT1, HMGN4, HOMER3, ATP5MK, FOXM1, MLXIP, KDM7A, PLXNB2, SMDT1, RFT1, RAB27B, LRRC4, EVL, PJA2, TBC1D15, CYP7B1, LRRC37A, ZNF391, BCL2L15, GRIA1, EGR2, HEPN1, ZDHHC12, MYG1, CUL9, MSANTD2, EIF3B, HSD17B6, SIRPB1, AP1S3, ACP2, GLB1L3, FAM221A, CACNA1C, MMP16, CHRM4, EPB41L3, RFTN2, PPM1M, ACO2, KIF21B, DIMT1, BTN2A1, TEAD4, PCDHGB4, TSEN2, SEC11A, VPS13C, HARS2, CGAS, PPIL6, NFATC1, AKAP6, SLC68A1, SEZ6L2, SPCS1, PPIL2, PNOC, KLF6, ZNF707, KMT2E, SDCCAG8, CERS1, INTS1, ATG16L1, ZBTB44, ITFG2, LRRIQ3, SLC51A, MAIP1, POSTN, TSPO, SFXN5, BLM, ASPHD1, NDFIP2, IFT81, UBE2D3, ZFAND2A, CCDC92, MBD2, ARFGAP1, MRM2, IQCE, PEX13, TESK1, GOLGA8B, GPIHBP1, SLC44A1, PHRF1, SPTSSB, PRPSAP2, KCNK12, DDHD2, NAT1, ZNF473, ATXN2, SNORC, UBAP2, SLC27A4, SAAL1, L3MBTL2, SRPK2, SMIM45, TUBB3, RWDD3, CPEB1, SNAP91, FGD2, LYN, C2orf92, SALL3, MECR, NAGA, MALRD1, CA8, TEKT5, NT5DC2, SNX17, RPA1, CPNE8, TPM3, NDUFAF7, PHF2, DHPS, FAAP20, VPS29, ZNF23, NHLRC3, SULT1A3, RPS17, POLR3H, DMXL2, ARPC3, SIL1, JAM3, DGKI, BTN2A2, SVOP, NT5C2, PRC1, DGKZ, L3HYPDH, ATOSA, WDR73, TRMT61A, NCAM1, GNL3, APC2, ZSCAN9, SLC35G2, PAH, NEGR1, BTRC, ELOVL7, BTN3A2, CTSW, ABCB9, IKZF2, UGGT2, ADGRB1, PEDS1, YJEFN3, WDR17, CCNE1, LRRN3, HCN1, SLC9C2, LRRC37A2, CCDC24
Column: elife-70779-supp1.xlsx-supplementary_file_1h-Unnamed_3

Genes (189): TRNT1, MIP, CSTPP1, DPYD, STAT2, CDKN2B, SLX1B, TMEM9, ZKSCAN8, TNPO2, MRM2, SLC5A6, FAM221A, REG1A, ELOVL7, NSD3, ZNF184, DDB2, FOXK1, NR1H3, TMPRSS5, ATOSA, SRPK2, PCDHA13, MSANTD2, TEX52, G2E3, PRKCD, LARP1, PEX39, NDUFAF2, ATG14, MSR1, SPCS1, GOLGA4, SNX8, PTBP2, THAP2, RTN4, WDR73, PABPC1L, SNORC, CKB, CABP1, ZDHHC8, PLTP, PPRC1, ADAMTS7, PGM3, BTN3A2, SLC38A7, GLT8D1, APC2, EML1, SLC35G2, PGAP1, NDUFAF7, EIF3B, REEP2, RUSC2, ZSCAN26, ABCC8, FTCDNL1, PARD3, ASAH1, ADGRB1, CACNA1C, HECW2, FAM227A, GSTO2, KDM7A, PPIP5K2, RANGAP1, YPEL4, FANCL, ZNF391, POLR3G, CFAP119, CERS1, CHD5, NFIX, TMEM243, SLBP, PEX5L, DCTN2, IQCE, EGR2, SMPD3, THOC7, BLM, RBM26, TTC14, MARK3, SNX19, RHNO1, LIN7B, MMAB, NETO1, IL17RB, DGKZ, GPR153, EHBP1, FOXJ1, HSD17B6, TMEM74B, POSTN, PAK6, TOX, ACTR6, SCGN, NFKB2, UNC119B, IPO11, NUCB2, THEM6, THEMIS2, RBMS3, TPD52L2, FUT9, IDH2, PRPF40B, DIABLO, LCN2, MVK, IMPDH1, GALNT15, SMIM45, ATP13A1, ANKRD39, PPP4C, DPF3, CATSPER2, HAX1, COX19, CRTC2, TBC1D5, ALDH5A1, NUDCD3, B3GAT1, TCHP, HSD17B14, CCDC24, GSDME, RABGAP1L, XPNPEP3, NISCH, FSIP2, CMTM6, GFAP, FEZ1, ZFAND2A, SDCCAG8, RTN3, ASPHD1, TCF4, NTM, TRIM46, GLT8D2, SFXN5, TSNARE1, UPF1, NAGA, NUDT1, BTN2A2, ASTN1, CDKN2C, PSD, TAF5L, MINAR1, DENND6B, ZEB2, DRC3, AP2A2, MAN2A2, CHADL, BTN2A1, TCTN1, CD34, CDK2AP1, SLC39A8, GIT2, TACC1, ERBB4, PRDX5, TLN2, TRIM33, TMOD2, CACNB2, PNOC
Column: elife-70779-supp1.xlsx-supplementary_file_1h-Unnamed_4

Genes (111): UQCC5, MPIG6B, ZSCAN29, ZBTB12, CNNM2, CELSR3, FAM120A, YWHAB, PSORS1C1, FOXN2, ZNF197, PRR12, MDK, SUGP1, LY6G6C, MMP16, MAU2, LPAR2, CRHR1, RBFA, CNOT1, PPP2R3A, POU5F1, SMDT1, CENPM, SLC60A2, PLPP5, NSD3, PDIA3, HARS2, PCDHA10, ZNF592, PCDHA6, CCHCR1, CYP7B1, WDR82, H2BC5, GIGYF1, FAM114A2, VPS37A, DNPH1, COA8, ZKSCAN8, BAG6, PRRC2A, PLCH2, ACTR1B, TYW5, ATG13, MUC21, ZFP57, H1-5, RERE, KMT2E, SLC39A1, BRD2, H2BC17, TRIM38, NAA16, NT5C2, PPP1R18, RNF112, MAPK3, CTNND1, ARFGAP2, ZSCAN26, SLC9C2, HARBI1, PCNX3, DDHD2, PPP1R11, EDEM3, MAP1A, NDUFAF7, VWA7, SAPCD1, ZSCAN9, SKIC2, GPN3, PLCL2, NUDT1, CYP17A1, HYKK, RBM26, ZNF664, FEZF1, SEPTIN3, SELENOH, GFI1, MRM2, PTPA, TWF2, KANSL1, H1-2, RFLNA, INO80E, PCDHA5, NKAPL, TRIM26, PRRT1, KMT5A, KLC1, H2BC15, H4C8, ABHD16A, FAM216A, SPATA2L, NFKBIL1, IP6K3, LACC1, ZSCAN2
Column: elife-70779-supp1.xlsx-supplementary_file_1i-Unnamed_1

Genes (140): KMT5A, PROB1, FAM222A, ANKRD36B, NMUR2, GSDME, MAPK8IP1, SPTSSB, NDUFAF7, SIRPD, FOXN2, AGT, CNOT1, CCDC175, SLC9B2, SACK1D, INO80E, SMDT1, CATSPERE, ANO10, ACTC1, PTPA, SNX32, ERCC8, TDRD9, ELFN1, IGIP, REEP2, POU4F1, SNORC, IFT22, TEK, TUBB3, PLA2G12A, MALRD1, RNF112, C2CD4A, LRRIQ3, FOXJ1, KRT5, OGFOD3, RFTN2, L3HYPDH, BRINP2, MMP16, ITIH4, AP4B1, SERP2, NCAN, APLNR, ZBTB18, ZSCAN26, RPL29, IMPDH1, WNT2B, GALNT15, NSRP1, DBNDD2, TRIM50, LRIF1, ZSCAN9, ARMH3, ZNF277, IFT57, SYCE3, DNAJC4, MAPK3, NHLH2, BDH2, YBEY, RWDD2A, NIF3L1, PCDHA13, ARHGAP40, ZNF93, FANCL, ZBTB16, TRIM38, CEBPZOS, INAVA, ZFP69, MEA1, BICDL1, SLC9C2, CTNNBL1, HCN1, PCGF6, TMEM59L, SIAE, NDUFAF2, ADO, BORCS8, PHETA2, ZNF804A, SRSF4, CCN6, LPAR2, CEP83, TEN1, MRM2, HMGN4, CENPM, AGK, SMYD5, G2E3, RBP5, ROBO3, PLCL2, PRR12, KHDC3L, CALHM1, IFT74, SGO2, STN1, CA8, ANKRD13A, CKB, OGA, CCM2, CUX2, TOP3A, TGFBR2, PTK2B, NKAPL, MRTFA, UGGT2, EIF2AK2, RASGRF1, ATP1A4, KLC1, APPL2, TYW5, CYP46A1, TMEM243, INAFM2, ERI3, PLEKHM3, ZKSCAN8, RPS17, KIF21A
Column: elife-70779-supp1.xlsx-supplementary_file_1j-Unnamed_1

Paper: PMC9005191 (part 166 of 167)
